Paper: PMC5438725
Source: Rummagene, which extracts columns of genes from supplementary tables. Genes are given as human symbols even where the study used another organism, and not in the table's order.

Column: oncotarget-08-29220.nxml--Kinexus_Kinase
Caption: means to infer candidate upstream kinase activated in metastasis relative to primary RCC (Table **2**)  Upstream kinase prediction based on phosphotyrosine peptide substrate arrayFAK1TYRO3AXLBRKALKCSKMER (MERTK)PYK2 (PTK2B)SYKYES1ZAP70ARG (ABL2)CTK (MATK)FGFR4FRKMET (HGF Receptor)SRM (SRMS)
Genes (11): TYRO3, FRK, SYK, FGFR4, PTK2, CSK, ALK, AXL, ZAP70, PTK6, YES1
